Paper: PMC8192929
Gene lists read by software from the paper's tables and supplementary files (Rummagene). Names were converted to human gene symbols, whatever the organism studied; row order is not kept.

Column: 41467_2021_Article_23243.nxml--Illumina_gene_annotation
Caption: with surrogate variables added as appropriate to reduce inflation. Using this approach, we identified **2**  The 25 most significant differentially methylated positions (DMPs) associated with Braak stage from the cross-cortex inverse variance fixed effects meta-analysisPLATANK1;MIR486HOXA3RHBDF2ABRMCF2LABLIM1CHI3L2CAMTA1PPT2;PRRT1CCND1TSPAN14SPNLOC338799
Genes (11): ABLIM1, ABR, CAMTA1, CCND1, CHI3L2, HOXA3, MCF2L, PLAT, RHBDF2, SPN, TSPAN14

Column: 41467_2021_23243_MOESM3_ESM.xlsx-Sup_Data_1-Unnamed_3
Caption: The prefrontal cortex represented our largest dataset (N = 96**1**)  Supplementary Data 1-17
Genes (124): ABR, ABTB3, ADAM10, ADGRG1, ADK, AGAP2, AHDC1, ARHGAP26, ARHGAP45, ARHGEF17, ASB2, ATG16L2, ATP8B2, B3GAT1, BCL2, BMP4, C1QB, CAMTA1, CARMIL2, CBFA2T3, CD101, CDH9, CFAP73, CHI3L2, CNTNAP1, COL25A1, CPEB1, CPEB4, CRB2, CREB5, CSRP3, CUX2, DDR1, DOK3, EP400, ETS1, ETV3L, FBXL14, FBXO21, FOXK1, FOXP2, FSTL3, GAS2L1, GCNT2, GCSAML, GJC2, GNG7, GP5, GPR15LG, GPR37L1, GUCY2D, HELZ2, HNRNPF, HOXA2, HOXA3, HOXA5, HOXB1, HOXB3, HOXB9, IRS2, ITGA2B, KCNN4, KDM2B, KIF21B, LOXL1, LOXL2, LRMDA, LSP1, MAD1L1, MAMSTR, MAP3K14, MAP4K1, MBP, MCF2L, MPL, MPO, MRTFB, MTA3, MYO1G, NAV2, NDUFS8, NLRP12, NRXN2, OSBPL5, PACS2, PARVG, PDLIM2, PFN3, PGCKA1, PLAT, PLCB2, PRDM16, PSMB10, PTK6, RBM33, RFLNA, RHBDF2, RHOB, RIN3, S1PR4, SEC61A1, SH3PXD2B, SIX5, SKAP1, SLC22A23, SLC25A23, SLC37A3, SLC44A2, SMURF1, SORBS2, SPG7, SPN, SSTR3, TAF4, THRA, TMEM150B, TRAPPC9, TSPAN14, TTC22, WDR81, ZBTB7A, ZC3H12D, ZFPM1, ZNF385A

Column: 41467_2021_23243_MOESM3_ESM.xlsx-Sup_Data_3-Unnamed_3
Caption: The prefrontal cortex represented our largest dataset (N = 96**1**)  Supplementary Data 1-17
Genes (47): ABLIM1, ABR, AKAP12, ALDH16A1, ANK1, ANKFY1, ARHGEF10L, AZU1, CARMIL2, CCND1, CHI3L2, CKB, CPEB4, EEF1D, EP400, ERMAP, GASK1B, GPR37L1, HOXA3, KCNN4, KIF26B, KLHL33, MAP4K1, MCF2L, MSI2, MYO1C, NCOR2, NINJ1, OSBPL5, PAPLN, PARD3, PCNT, PDLIM2, PLAT, PRDM16, RGMA, RHBDF2, RHOB, SBF2, SH3PXD2B, SLC16A3, SLX4, SPG7, THBS1, TOR3A, TREM2, ZBTB18

Column: 41467_2021_23243_MOESM3_ESM.xlsx-Sup_Data_5-Unnamed_3
Caption: The prefrontal cortex represented our largest dataset (N = 96**1**)  Supplementary Data 1-17
Genes (7): ABR, ALDH16A1, CAMP, MYO1C, SLC15A4, SPG7, STARD13

Column: 41467_2021_23243_MOESM3_ESM.xlsx-Sup_Data_7-Unnamed_3
Caption: The prefrontal cortex represented our largest dataset (N = 96**1**)  Supplementary Data 1-17
Genes (107): ABLIM1, ABR, ABTB3, ADGRG1, ADK, ADORA2A, AGAP2, ALDH16A1, ANKFY1, ANKRD11, ARHGAP45, ARHGEF17, ATG16L2, ATP8B2, AZU1, BEAN1, BMP4, C1QB, CAMTA1, CARMIL2, CCND1, CDH9, CEP85L, CHI3L2, CIMIP4, CKB, CPEB4, CUX2, DENND2D, EDARADD, ERICH1, FBXL14, FBXO32, FMNL1, FOXI1, FRMD4A, GCNT2, GJB6, GJC2, GPR15LG, GPR37L1, GUCY2D, HELZ2, HLA-DMB, HOXA2, HOXA3, HOXA5, HOXB1, HOXB3, HOXB9, IRS2, KCNN4, KDM2B, KIF21B, KLHL33, KLRG1, LDLRAD4, LGMN, LOXL1, MAMSTR, MAP4K1, MAP7, MCF2L, MRTFB, MTA3, MYO1C, NAV2, NHSL1, NRXN2, OSBPL5, PARVG, PCNT, PDLIM2, PGCKA1, PLAT, PRDM16, PTK6, RASA3, RASGEF1C, RBM33, RGMA, RHBDF2, RHOB, RIN3, RNF112, SH3PXD2B, SLC15A2, SLC22A23, SLC37A3, SLC44A2, SMURF1, SORBS2, SPG7, SPI1, SPN, SYNJ2, THBS1, THRA, TNS3, TSPAN14, TTC22, WDR81, ZBTB18, ZC2HC1C, ZFPM1, ZNF385A, ZNF710

Column: 41467_2021_23243_MOESM3_ESM.xlsx-Sup_Data_9-Unnamed_1
Caption: The prefrontal cortex represented our largest dataset (N = 96**1**)  Supplementary Data 1-17
Genes (12): ABTB3, AGAP2, CDH9, CPEB4, GCNT2, KDM2B, MCF2L, PCNT, PRDM16, RGMA, RHBDF2, SLC44A2

Column: 41467_2021_23243_MOESM3_ESM.xlsx-Sup_Data_13-Unnamed_2
Caption: The prefrontal cortex represented our largest dataset (N = 96**1**)  Supplementary Data 1-17
Genes (61): ABR, ABTB3, ADGRG1, ADK, ADORA2A, AGAP2, ANK1, ANKFY1, ATG16L2, ATP8B2, BEAN1, CCND1, CDH9, CEP85L, CHI3L2, CKB, CUX2, EDARADD, FBXO32, FMNL1, GJB6, GPR15LG, GPR37L1, GUCY2D, HOXA2, HOXA3, HOXB1, HOXB3, HOXB9, IRS2, KCNN4, KDM2B, LDLRAD4, MAMSTR, MAP4K1, MAP7, MCF2L, MRTFB, MYO1C, NAV2, PCNT, PLAT, PRDM16, PTK6, RASA3, RASGEF1C, RBM33, RGMA, RHBDF2, RIN3, SH3PXD2B, SLC22A23, SLC44A2, SMURF1, SPG7, THBS1, TNS3, TTC22, ZC2HC1C, ZFPM1, ZNF710

Column: 41467_2021_23243_MOESM3_ESM.xlsx-Sup_Data_15-Supplementary_Data_15
Caption: The prefrontal cortex represented our largest dataset (N = 96**1**)  Supplementary Data 1-17
Genes (13): BMP4, CKB, DENND2D, FBXO32, GPR15LG, KCNN4, KIF21B, NHSL1, PCNT, PDLIM2, PRDM16, RASGEF1C, RIN3

Column: 41467_2021_23243_MOESM3_ESM.xlsx-Sup_Data_16-Unnamed_16
Caption: The prefrontal cortex represented our largest dataset (N = 96**1**)  Supplementary Data 1-17
Genes (19): ABCA7, ACE, ADAM10, CASS4, CD2AP, CLU, CR1, EPHA1, FERMT2, INPP5D, IQCK, MS4A2, NYAP1, PICALM, PTK2B, SLC24A4, SORL1, SPI1, TREM2
